Paper: PMC4641529
Source: Rummagene, which extracts columns of genes from supplementary tables. Genes are given as human symbols even where the study used another organism, and not in the table's order.

Column: EMBJ-34-2620-s004.xlsx-Dataset_EV3-Dataset_EV3_AQUA_quantification_of_acetylation_stoichiometry
Caption: enable the detection of both native and AQUA peptides (Fig 2A and B, and **Dataset EV3**)  Dataset EV3  Click here for additional data file
Genes (5): ACAT1, HMGCS2, MDH2, SDHA, SOD2
